Gene lists read by software from the paper's tables and supplementary files (Rummagene). Names were converted to human gene symbols, whatever the organism studied; row order is not kept.

Genes (1804): ZNF784, CA12, CNTRL, PRAM1, SOX9, EFCAB9, HPF1, CDH3, NAALADL1, ATF4, CFI, WFDC3, TIPRL, FRS2, LRRC32, HMCES, PRR35, STK36, H3C2, DNTTIP1, ZMIZ2, BTBD6, NSUN2, PRKAG3, SPINT4, UBA52, SLC7A8, SERPINI2, ZFP36L1, IQSEC1, FAT1, SFTPC, H3-3A, RRP8, ZDBF2, CHRM3, APOBEC3F, PLCB3, TMEM191B, RGPD4, INTS3, TENT4A, RPS6KA2, MATN2, USP37, WWC2, NF1, PRKAA1, CRISPLD2, PRX, PRKAB1, PPP1CC, GABRG2, GPR179, PBRM1, BCS1L, SCD, ZFP41, COQ8A, UBTFL1, TSPAN16, PIK3CB, ALG9, LLGL2, DRC11, CYP2F1, LEPROTL1, LMBRD2, IGFL1, C5orf22, RAB3D, PTGS1, RNF215, PDE4D, CRYZL1, C9, MAB21L4, FAM13B, HPGD, ZNF408, ERO1B, MYCT1, XKR7, PTGES3, PNRC1, DCC, SEC11A, TRIM49B, ANKRD24, ZNF205, GGA3, ZNF274, KRTAP4-12, DLG2, MSANTD1, CNTNAP5, PLA2G2A, ANKS4B, IL33R, PAX2, PKD1L1, FAM133B, DDX31, TRAPPC10, PDF, RBM33, CCDC184, IQCB1, EIF2D, BCAN, RPL7, CNOT9, ACOXL, MRPL21, IRF8, ITPR1, LRCH2, GBA2, MANSC4, DNAJC8, L3MBTL1, SERPINH1, CEP164, RYR3, KATNAL2, TMEM169, RALA, GLOD4, FOXE1, LAMC2, AKR1B1, ZNF41, HDIP1, CAMSAP3, ELMO2, COPA, WDR3, KCTD21, NR6A1, RBM48, CDCA2, MMP10, EPB41, TNRC18, PFKM, PCDH1, SPATA31G1, KLK11, ZNF721, WDR5B, TBCA, DNAJC11, SCAMP5, VGLL3, MTMR2, ATF6, DMWD, JMJD6, TTLL3, CTNNBL1, SYT1, KNL1, HCAR3, H3C7, TSSC4, ATRIP, LRRC15, MMP23B, UPK2, TACR3, SMIM12, CYP2B6, DCAF8, ZNF691, VPS13B, ZSWIM2, UPF3A, HSBP1, TET1, POU2F1, ZNF658, RAD51AP1, HELB, CECR2, IL18BP, EMILIN2, WRN, ADIPOQ, SHKBP1, CST7, ANKRD34C, SPTSSA, SEC31A, MRPL55, RFC4, XIRP1, CANT1, EPHA3, FAM135B, ARHGEF37, CACNA1H, TRMT6, RPLP1, ADCY8, MTRFR, ZNF679, GKAP1, PLIN5, CCDC66, TNFSF10, MMP3, ANKRD37, GABPB2, ZSCAN18, ASRGL1, SLC38A7, PKDREJ, ASAP1, RPL38, AVEN, COX10, IDO2, DPF2, C1orf159, HLA-DMB, NCBP3, SPON1, SHISA4, CHMP4B, TMEM178A, SPECC1, HELZ, CDC42BPB, SMG7, SOX4, ADA, MTHFSD, STC2, DEF6, IGDCC3, RNF125, SDCCAG8, NMUR1, GTF2H3, CCDC107, GPD1, TRMT61B, PLEKHG5, GPR33, LGALS4, BIN3, MINDY3, POLR3B, ITSN1, APOO, SLC30A8, STPG1, TEX10, NAXE, RRAS2, CD3G, DLG3, GRB7, ADCY5, KIDINS220, ASPA, ZMYND8, OSBPL10, DLGAP5, HTRA2, TNFSF4, H2BC3, MEP1B, PRELP, ZBTB35, AK8, CTLA4, PLEKHG6, FAM78B, ABR, SMAP1, EEF2K, ARHGAP9, RFLNA, SLF2, FXR2, NACC1, BRWD3, GPR132, MYPN, TMEM255B, COBLL1, SRD5A1, MCHR1, HHATL, CAPN11, NBR1, GMPPA, RAB21, PANK3, SMARCD3, ADGRL3, ASPHD2, UNC13B, GPR173, PHC3, TRAF3, SMC6, NDUFA10, EIF4ENIF1, REXO1, TDRD9, C1orf146, PSMB7, GIN1, CLCNKB, NIPBL, NARS1, GK, CARD8, ALMS1, MIEF1, PTPRM, PRRT1, HORMAD1, CIRBP, CCNYL1, CCNQ, ARHGEF25, ABCC11, CALHM1, GNAO1, MALSU1, DSP, HIPK1, NUP133, VAC14, CACNA1S, KLHL10, SMS, PBX3, CLIP3, MFAP2, ZBTB47, SEC63, NLRP5, NIM1K, TSPYL6, ZNF534, RABGAP1L, MAGEB18, MED10, LGALS9B, KMT5B, RAD18, EPB41L3, OXR1, CFAP69, CCDC169, NPPA, SMAD2, KLHDC10, H3C8, CAPN15, UTY, ALDOC, ODAD2, ECHDC3, SH2B3, DNAJB5, SRBD1, THRA, SHB, IL6ST, ABCA12, MIGA2, CACNB3, ART3, ELMO1, RAB11FIP3, LAT2, MTFMT, UBL4B, ADGRG7, LRRC25, IGSF8, TUBB3, ZNF213, LACTB, KIR2DL3, DMD, SF1, LINGO2, SLC1A1, SNX6, THBS2, SMARCD1, BORCS8, C6, CD38, LRTOMT, PCDHB11, SEMA4B, VIP, UGGT2, VLDLR, MFN1, SSR1, ROGDI, SKP2, GLDC, NSDHL, RILPL1, LZTS2, COX6C, NIPAL2, TNS3, ACAP2, PHACTR4, MAPK1IP1L, SPRYD3, LMNA, CNTN3, SLC16A12, FAM177B, CDC123, ZNF705A, REV3L, SHROOM4, FAM186B, CBFB, WFDC8, ZNF358, ZNF793, MAPK8IP1, BAIAP2, VPS18, CPSF6, ITGAE, DGAT2L6, CDK8, PADI2, IFFO1, ZNF462, RPAP2, AURKC, FAT4, SAMD14, ZNF391, KIF26A, MAPK8IP3, CCDC39, GNPDA1, SEC14L1, MED28, KCNK7, ANKH, NPR2, VMAC, CYP27A1, ARSJ, IRX2, VGF, SERPINA11, SLC5A2, FKBP4, TPRX1, MDH1B, ZSCAN5A, PNPLA6, NPR3, PATE4, MCOLN1, HRK, SLC35A4, BCL2L2, SLC26A1, ZDHHC17, DLG4, MAP3K7CL, MIER2, SFI1, BOLA3, PRKACA, NXPH4, CRYM, NUTM2F, MAP3K13, TNNT3, BICC1, SLC25A19, TLN1, SAXO4, MC1R, DCDC2, OAT, ELMO3, RABL3, CDIN1, PANK2, FSHR, CHST15, TSPYL5, WDR77, PAIP1, HEBP1, ACVR2B, TH, CCT8, CDH12, INVS, PIMREG, ABCB8, GNG7, SLC75A1, RPS7, LSM8, NUP155, ZNF254, TENM4, CCNL2, RAD17, WEE1, DAB2, TDRD12, STEEP1, PFN1, JSRP1, RFESD, EPHX3, RPS27L, RNF44, COG7, CATSPERB, ITGA3, CXCL10, KRTAP1-4, TLE2, MEOX2, GIMAP6, PNPO, SFTPA1, IFITM1, EPS8L3, EAPP, SAFB2, WDR73, SCN1B, SEMA4F, RPL41, SAMM50, EIF3CL, CNTN2, TEX30, TNFSF9, NFS1, KRTAP3-1, HSFX1, PTPN12, SREK1, AFG2B, SLC71A2, SH3TC2, DDX39A, NMRK2, FANCE, GSX2, SMC1A, RFX2, MRPL23, COA1, ARV1, C2CD3, MAPK15, PABPC5, RPE65, ADGRG5, TOPAZ1, IPO9, SEMA6D, RFTN1, B4GALNT1, PLK2, TRPM5, CUX1, CCHCR1, PAX3, S1PR1, TUT4, ING5, ACSS3, AAMP, HNRNPC, ZDHHC11B, IGSF10, ZMYND11, MXRA7, SLC25A16, SLC28A1, MMP24OS, THAP1, CTRC, NDE1, SLC22A31, ASH2L, KRT37, INPP4A, PROCR, CCL3, JPH1, PRDX4, COLEC10, ALDH1L2, BLTP1, DYNC2I1, ACAA1, H4C8, DHRS7, WDR13, NRP2, AKAP6, WNT11, SRSF2, PPCDC, R3HDML, CNMD, FLT1, SETX, NSFL1C, ZFYVE28, FASTKD4, TMEM45A, TMEM41A, WFDC10B, RAPGEF2, PCID2, NEDD4L, NDUFA9, BICRAL, RPS6KA1, IGFALS, CD70, H3C1, FYB1, PCDH12, ZNF879, TNNT1, NETO2, KDM4B, CD74, PDLIM7, NEO1, FAM193A, COXFA4L3, GEMIN4, SHARPIN, C9orf85, ASCL3, FMN2, CHST2, NOPCHAP1, TRMT13, ULBP2, ARRB1, GDF7, UBE2L3, POP1, IRAK3, MID2, VSIG1, ATP2B3, DDB1, MCF2, CENPL, RHOBTB3, HAUS8, TRIP12, SACS, B4GALT6, SPSB3, AURKAIP1, LONRF2, VDAC3, CIMIP2C, CFAP36, ZNF12, ABLIM3, SERPINB9, H2AC4, ACOX3, DDHD2, ZNF275, VAV2, DHX9, TUBA4B, AGXT, NDUFS4, OPN5, ZCCHC17, ECM1, SCGB1C1, NRARP, ZNF91, NOP14, DCLK1, SLC25A27, NME9, CHRDL2, LMNB1, OLA1, APBB3, OTULIN, KRT10, PRAMEF4, PDCD6, CD53, PRR33, SNX33, UBE2C, POU3F2, CYFIP2, TMEM8B, QKI, SMAD5, ARNT, XPO6, ZNF114, PLOD2, HNMT, GYPA, GPAT4, MTCL1, TIGD7, DNAJB6, NEK9, HOXB9, SLC41A2, CDK19, EME2, RIMBP3B, SLC25A28, KIAA0232, TBC1D20, ADAM8, TEDC2, LRCH1, AGMAT, CDPF1, KIF16B, FERRY3, ADGRA2, DNAJA2, TPPP, KRTAP27-1, ST8SIA4, ABCC5, PADI6, H1-1, ABL1, PLPP5, CLXN, BOD1L1, CCL21, PREX1, GREM1, M1AP, CYP2C8, OR5B2, ZDHHC3, KIF19, CAPS, GHRHR, VWA1, COPS4, SYCE2, FAM168B, INTS11, MRPS7, RAB3C, PDPK1, SYNPO, FAM219B, CD160, CDK6, CAPZB, FSD1, ZNF541, SAMD1, ALPL, ARMC5, RARS1, ACSM2A, PIGN, TIGD3, FGF13, SPDYA, RAB26, LHX3, DGKG, PPP2R2B, KRT6B, CCL28, GRIP1, THSD7B, REEP4, NSG1, PPP6R3, DCAF17, ADD1, TMUB2, TPSB2, NEK6, CHRM5, SPEM2, SEC14L3, GFRA4, TLE5, ZNF260, S100A14, ZFP82, MAEA, GRIN3A, CACNB2, PLPBP, PGLYRP2, PCSK9, NUDT14, LRRC1, DHDH, ZNF562, PRMT2, COMT, FBXW5, EXOC6, MBP, SLMAP, CACNA1A, ARHGEF40, SLC9C1, UPF1, LMBRD1, HMGCS1, GADD45B, FAM162B, HNRNPM, SLC22A24, IRAG1, FGFR2, NIBAN1, CPNE1, SCO1, CCAR1, EIF4G1, S100PBP, MYO9B, SLX4IP, ADGB, GUCA1A, RNF25, C5AR2, NXN, ZNF865, FAM86B2, S100A7, H2AC6, SNX14, FASTKD3, MTR, TCERG1, POLH, ANGPTL3, PRELID1, NFIC, MEF2A, METAP1D, SDAD1, CBX3, PIGG, SDR16C5, PTPRD, DTYMK, MRPL41, DLL3, FRY, ATP8A1, SRSF12, PGLS, NUAK2, DCAF4, PLIN4, COG1, ARK2N, INSYN2B, CEP43, PRR5L, NTAN1, S1PR2, HAS3, OCSTAMP, RUSC2, SNX15, SELENOO, FNDC10, IFI27, NECAB2, GRAMD1A, KIF7, MARF1, GPT2, SELENOI, MUC5B, MRPL48, USP34, UBTF, BTF3L4, BUB1B, ANKRD50, KPNA6, MARK3, MTRR, EIF4E3, GNB1L, ANO4, THEMIS2, MSTO1, ZNF500, HECW1, OR56A4, LACTBL1, CFTR, ELK3, PPP1CB, ALOXE3, AOC3, FRAT1, RAB30, PAFAH1B1, CYP4Z1, TMEM185A, NACC2, MAGEC1, H4C1, PHF23, TLR1, TDO2, TMC1, ZNF665, NANOGP8, FLI1, NCAM1, CNTNAP4, CLEC4D, GREP1, HTR4, TBKBP1, FKBP14, DDX55, ARCN1, TIMP3, PIP5K1C, BPGM, NAV3, ECHDC1, KIF11, MAOB, FBXO22, TSHR, BMP7, GAREM1, ADGRE1, FARP2, TMEM63B, SYNE4, CFAP92, METTL2B, DNAJB13, TMF1, GALNT17, PITPNM2, AMPH, FSTL3, RGPD8, SLC43A3, DPH6, SP2, TARS1, STAU1, LTN1, SYTL3, CTBP1, TATDN1, OTOGL, BTBD8, IRAG2, KCTD12, TBC1D30, HNRNPA2B1, RIBC1, SIRPA, TFAP2E, ANO8, PNKD, NUCB1, RPL11, ATP1A4, C7, ZSCAN9, FGF10, LILRA2, JCAD, UBAP1L, GABRG1, CTDSP1, FER1L5, CLYBL, LIX1, DDR1, SPEF1, SELENOW, OLFM3, WDR70, STK17A, SPATA9, IQGAP2, NAPB, CETP, MYO1G, ERG28, NEK8, CCDC97, GLRX, CIT, CCT5, ATG4B, RXFP4, TBX5, DAPK3, H2BC21, KIF1A, CHTOP, TSHZ3, TIA1, GPBAR1, CCDC170, GABRA2, BLOC1S2, BAG1, RBBP7, FEZ2, SHISAL1, NUBP2, CPAMD8, WASHC4, TMEM80, CD200R1L, ERBB3, MIMS2, MAP3K8, CAPN12, NPC1, TDRD3, NPIPB11, CENPI, TAF4B, USP31, GBF1, RBM42, ACKR3, PAWR, POMT1, IFNL3, RERE, PTPRN, RFC2, SDK1, GPR107, CLEC17A, CES5A, ABO, DISC1, HDHD2, DNAJB1, DYNC1H1, USP4, CEP20, ENPEP, ZNF780A, FCHSD2, SHPRH, MYBL2, LAMC3, PEX12, PCDH7, UGT2B17, SRCIN1, ANGPT4, GUSB, PPP3R2, PDZD2, RAMP1, DSEL, PPP4R4, PRKAR2B, GTF2IRD1, BIN2, ACVRL1, EHBP1L1, PCDHGA4, GRIA3, TMEM175, GLMP, GASK1A, ANXA2R, NEGR1, SEC31B, SHH, ZNF451, EGFLAM, ZFPL1, KPNB1, CKAP5, SREBF2, SKI, KNTC1, DOP1A, SLC17A4, PYROXD2, UCMA, PRPF40B, PTPN9, MT1G, ADAM32, H2AC8, MRM1, EP400, H3C6, USP20, WDR41, APOBEC4, LAP3, MT1H, FBXL8, NALF1, AGO3, ENKUR, GNGT1, ELAVL3, SYVN1, CRLF3, DIO2, OR5H2, TTC23, LIPH, SNRK, SMG6, GINS1, NFASC, SIRT2, ERGIC1, SLC6A17, MACC1, NSUN6, APMAP, TTLL4, ELL2, ICOS, LPCAT1, PEX11G, RBM24, GABBR2, RAMAC, NONO, MYLK3, HIRA, BRDT, LOXHD1, PET100, DNA2, HMGCLL1, IFI35, ZDHHC5, ABCD3, ZNF385A, LILRA1, NDUFS1, AGTRAP, BBOX1, NR2C2, TPSD1, C6orf62, TMEM215, ZCCHC3, CX3CL1, NDUFA11, EIF2B5, MED13, N4BP2L2, SOCS4, ITGA8, UBE2Q1, SEC23B, TYRP1, ITGB1BP2, TYW3, LDLRAD3, P2RY6, NSD3, CXCR2, GTPBP6, ZNF16, MFSD8, ZNF703, UHRF1, CHRNA6, HLA-A, RABL2B, RNASEH2C, VWCE, ACP2, FCN1, TGFB1, H2BC9, MAF, MYOM1, RCC2, STXBP2, TLR6, CYP4F3, PRR5, KCNH4, ECEL1, SLC17A7, LIPF, SRA1, TRIR, AMHR2, H4C6, LRRN2, PITPNM3, SEMA4C, MAP6, TBPL1, UTP11, MRPL30, TPBG, PLAT, PCNX4, UBN1, NHLRC4, PHAF1, RBSN, TMED2, DNAJA4, GET3, KIFC1, CLEC5A, SHC2, NOVA2, BDP1, GCAT, FAM184B, MX2, COLGALT1, ARL5B, ESYT2, ANKRD10, RCAN2, PEX19, GOLGA8N, RABL2A, EIF4A2, WFS1, ZNF236, TNK2, ANKRD36, USHBP1, C17orf78, VIL1, ZNF142, USP43, SSTR2, TPSG1, PIGW, LRRC55, MEGF9, ZNF682, ADORA1, ZFYVE9, TMEFF2, PON2, SLAIN1, PDE8B, RBM12, NNT, NPIPB4, EPPK1, SLC7A3, INHBC, STRA6, CCDC154, YWHAE, TMEM70, MRPL34, GNE, SPICE1, CPXM2, ELANE, CROT, LMOD1, ITIH5, NRTN, KRT78, FNDC3B, SH3GL2, NSMCE2, SLC22A11, RBM4, LRP1, NLRX1, ZNF19, GFM1, CLDN3, RAD51B, PGAP1, TPGS1, COQ3, MS4A8, SLC25A23, FXYD6, DRD4, SAXO5, PCDHGB2, ZNF470, WFDC11, SNCAIP, ALDH1A2, SCAF8, KDM1B, PIWIL4, MYH2, TXNRD2, CIDEA, SUMO2, MTNR1A, MAGT1, GRIK1, BRD7, SSBP3, GZF1, TRIM4, ZNF75D, IL38, C2orf68, PAX6, SLC26A4, ZNF347, DNMT3L, RAB3IL1, SCEL, BRIP1, IMPG1, LFNG, ANAPC15, FABP3, ZNF85, ZNF461, TMEM267, ALPK3, DHRS7C, WWC1, PHLDA3, SFTPA2, TENM2, OS9, HYOU1, MCM8, CRIPT, RGN, NCAM2, TTI1, ATP1A2, PTPRT, ZNF578, AP1S3, DMAC2L, OR6B2, C1orf50, KCNQ3, DDX23, EIF2B1, EVC, CADM2, ADGRG4, TP53, WFDC6, WHR1, SSU72, RANBP3L, HIF1AN, NOD2, GALNT16, OSBPL5, GLB1L2, CHAF1B, DLX4, MAOA, SPC25, EBAG9, IDUA, JADE3, MX1, CRIP2, PRELID3B, ELOC, NAPEPLD, IL11RA, LMCD1, COMP, KRTCAP2, ASB7, PSMC2, PKD2L1, STARD9, DOK7, DUSP19, DCHS1, NBEAL2, PLCD4, LRP2, CHD5, HSPB7, MEIS1, PPP6C, LZTFL1, BACE2, CDR2, OR13J1, RBPMS, EVL, MIF4GD, CLPTM1L, UBE3B, WDR12, TMEM222, ZUP1, MED24, PCDHGC5, POLM, RHOD, DNAAF8, LYPD5, ZP4, DEFB118, ARPC2, GLYATL1, RHBDF2, GEN1, ZBTB40, RASGRP3, COL8A2, LY96, KRT23, ACKR2, SLC39A9, BBS10, OPTC, WNT8B, PTGFR, TMEM132A, ZFP37, CTNNB1, HRG, CENPE, LTBP1, THUMPD3, RMP64, DROSHA, ANKRD55, NFX1, WIPI2, LYPLAL1, DUSP11, LMF1, ZNF565, RIMOC1, CEMIP, PHACTR2, LTBR, IRX4, TTC39A, MEPCE, HERC4, R3HCC1L, MYH4, PHF7, CFD, CCL2, LACRT, GTF3C4, HEBP2, RYR2, DPEP3, PFKFB2, ENOSF1, RELT, PITRM1, ACE, UQCC2, SHISA8, MTPAP, MUCL1, CHLSN, PRKAR1B, PIEZO2, USP16, GIT2, ALG5, WRNIP1, SIX5, YES1, UQCR11, MITD1, MAP1LC3B2, CBX8, ABHD17B, DACH2, ZMYM3, CLEC7A, PPIH, RPS19BP1, CCDC187, GATA4, CRY2, LINS1, GLMN, PCDH15, RANBP3, TMEM220, ZNG1B, NDST3, GNB4, CCR7, EIF6, SYTL1, CCZ1, TMEM132B, HNRNPUL1, CENPB, ANKHD1, KCNK5, MTMR10, NOP2, RALYL, HAGH, ERRFI1, CWF19L1, ELP1, RBM44, UACA, KANK1, GIPC1, ZFC3H1, PRR21, AMN, TBX20, ANKRD13C, CATIP, CAVIN2, TIMM44, VMP1, C1QL2, TEX2, NXF3, RAP1GAP, ACAN, GCN1, LGALS3, LYZL6, COBL, HOMEZ, ORC1, CDC27, MMP1, CRIP3, TRIP10, POU1F1, FCGR2A, SLC31A1, C1orf21, GOLGA8H, GTPBP4, PTH1R, S100A2, SLC22A25, ELP5, PROM1, MAPT, WDTC1, MOGAT2, GNG11, C1QTNF12, COPS5, OMP, ERCC3, DCLK2, TRA2B, COL2A1, AKAP8, GLT8D2, INHBE, KCNJ8, IBA57, EXOC2, GALR1, ZMAT2, SLC49A4, RRP1, DPP9, GLI1, ASPM, RTBDN, ARHGAP19, POLB, FSD1L, ARHGAP33, ADAMTS4, ATP8A2, DGKB, WDR91, PEX10, FAM76A, WFDC1, SPEG, RIMBP2, COL19A1, ZSCAN2, GLT1D1, TMPRSS9, DHX58, TXN, ZNF773, ODAM, PRCP, MGLL, HGD, PDIA5, PDCD6IP, KRT38, PKMYT1, BASP1, SPAG8, BNIP5, DMBX1, BACH1, GGTLC3, WTIP, APELA, TMOD3, IGHMBP2, COA7, NUS1, TENT5C, MARVELD1, ZFTRAF1, SIMC1, GINS3, RUSC1, DOCK4, MLYCD, KRTAP1-5, TXNRD1, CRLS1, PCBP2, EPS15L1, LGI3, NCS1, PACS2, MOB2, CYTIP, GAPT, DUOXA1, RNF169, DDX41, NRG4, HILPDA, METTL21A, PRDM8, CPT1A, MRPS30, HEXIM1, DNAJB4, FAHD1, ANKS1A, HIP1, TMPRSS7, PGA4, TMIGD3, VPS13D, LMNB2, CACNA1C, ZNF778, MT1F, CCDC138, TPSAB1, SIN3A, NDST1, RASL12, OLFM4, TMEM132D, FOXF1, BEST3, DMP1, TDRD6, STAC3, SCGB1D2, SHCBP1L, CREB3L2, TTC38, OR10A5, UPB1, ELAVL1, POLR1G, ZNF524, OSR2, NINL, PXDN, TIMD4, F13B, LIMK2, TFRC, KIAA1328, CYP4F8, ELL, KIAA1586, SLC25A44, TPCN2, RNF38, ART4, C6orf89, ASIC1, BRF1, HMGN1, TMBIM1, ZC3H18, EMID1, POPDC2, PCBD2, PDZRN3, EPPIN, LHFPL6, FGFR3, PSORS1C2, ASCC2, SAXO1, TTLL5, UBE2F, TNNI1, SAMD8, ATG5, STARD4, CREB3L1, MAZ, SLC22A2, S100A4, MAGEA9, HUNK, CDH13, TTC31, ASB8, PADI3, ERCC1, PLA2G6, NBEA, TMEM106A, TPM2, TMCC3, GNAL, LRRC27, SLC12A3, COL23A1, SYTL4, PPP1R3G, SEC14L2, SPTBN1, AP3M1, GJB2, TSLIG3A, PGBD4, JARID2, PARVA, PHF21B, ALDH1B1, TERF1, B3GALT2, NHERF4, H2AC16, ATCAY, ZBTB7A, CHUK, SLC11A1, ZNF444, CXCR1, CRYGN, SCUBE2
Column: jciinsight-9-172336-s282.xlsx-Sheet1-Unnamed_1

Genes (835): FANCG, GATB, ANGEL1, SAR1A, SPATA31G1, H3C3, SNAPIN, SPATA21, EIF3F, CR1, AXDND1, HNRNPA1L2, NUAK2, SKP2, SLC5A9, NBPF12, NR2E3, EMC1, SIAH1, GPD1L, VRK1, FIGNL1, MARCKSL1, CEP170B, JAKMIP2, SLC37A4, MYL5, CNIH4, CHORDC1, CAND1, ANKRD50, KRABD1, COPZ1, RHOBTB1, OSBPL3, GRIP1, INSL6, TECTB, PIGX, LOXL1, PCDHGB2, ZDHHC23, POLR3B, MLEC, SIDT2, FUBP3, PSG1, PTH2, H2BC18, KRTAP9-3, B4GALNT1, TRIM24, GXYLT1, MMP1, ZC3H8, MYSM1, PLCXD3, TYRP1, ERCC3, IL4, TMEM11, PTGS1, PLXNB2, ADAM28, MED8, NT5C1A, KRT82, CALCRL, SPATA33, ZNF583, RBM3, YBX3, KREMEN2, PPP1R37, PDE11A, TSPAN13, CTRC, SAP130, ZNF417, FCGR1A, PAK4, FNDC1, PIK3C3, CLSTN1, KBTBD11, KLHDC4, SMAD4, NYAP2, SKIC2, CNOT3, LUC7L, MMP10, ASTN1, HCFC1R1, EFR3B, MORN3, DPPA4, KIF24, CRB1, TLCD2, PRDM14, DCST2, PRPF38B, RECQL4, ROCK2, TCF7, IKZF3, BIRC5, TACC3, SPEF1, MRC2, WDR97, C8orf34, ANXA11, HMGCL, ZRANB3, ITGA3, RBM47, DYNC1I1, CALHM1, TAF8, NECAP2, PIANP, C17orf67, SVOP, MRPL4, APH1A, AKAP19, CLIP4, MYOCD, CHGB, TLCD4, TIRAP, NT5DC3, LPAR1, SLC47A1, UHRF1, MEX3C, NPIPB15, ZNF302, NELL2, NPR3, PADI1, ZDHHC11B, HEY2, KLF12, AIG1, SLAMF1, ATG16L2, DLEC1, OVOL3, PDE4D, UNC5B, FAM133A, NKPD1, PM20D2, SMAD5, MYLK4, BOLA2, PPIG, IL10RA, DDIAS, SRGAP2, PPM1L, KIAA1755, SELENOP, C1orf35, ERMP1, CLNK, RASA2, CCDC144A, ATP8A2, SLC41A1, OBSL1, KRTAP29-1, LDHAL6B, SYNJ2BP, RXFP4, ZNF783, AQP3, PFKP, FCRL5, CCDC178, DNAJC16, CSGALNACT2, CRCP, RNF121, BLOC1S6, CLEC3B, SAMD4A, CAMKK1, CRIP2, IFITM2, ZNF641, CMBL, MAPRE3, DCDC2, COMT, SMYD1, FBXO15, HPS5, SGPL1, NYNRIN, VASH1, TRPC3, RAB13, SERPINA10, TNP1, ESRP1, XPO4, ESRRB, ATXN7, INTS1, ZUP1, LMNA, MAPK11, EIF5AL1, PSIP1, SOCS4, FLNB, CCDC102A, TNNT3, GPRC5B, ATP8A1, CPN2, ASPH, PTMS, ZAR1, TRAF3IP3, MRTO4, PRKCB, GPKOW, SACK1E, VEGFA, TMEM138, UBA6, PLA2G4C, EBF1, RNF222, B4GALNT4, SUCLG2, ARAP3, UBE2D3, SLC12A7, SCRT1, SIGMAR1, CDIN1, GIMAP6, DUOXA1, LINGO2, MCTS1, ATP6V1A, INTU, ESR1, TFAP2E, ILF2, SERPINA5, NECTIN3, INTS10, EPPK1, COL16A1, PCED1B, GAD2, UBE2V2, PLCXD2, CNGA2, GRPR, CHST3, TMT1A, AKNA, HIGD1C, IGSF11, TUSC1, ETFB, BAAT, RBM4, RBM23, L3MBTL4, PROCA1, MELK, GHR, BFSP2, SFTPD, BHLHE41, ATF3, ZWILCH, ASPNAT, POU3F2, XKR8, GOLGA2, PANX3, CENPV, PIK3C2G, MYBL2, RIMBP2, ECM1, COX6B1, ZFAND3, AHSA1, ASIC1, S1PR2, RFX8, PLXDC1, GGT1, KCNB2, GSDMA, DNAH7, PLAU, RAB5C, RCOR3, CACNG4, MED27, ATP2A1, CD207, ZIC5, MIPOL1, FAM167B, PRAMEF4, PTPRD, CCDC62, WNK1, CCNL2, DLD, LDB1, CHMP4C, EIF5A2, CTAGE4, LOXL2, HABP2, TMEM156, DDX60L, MRPL24, LGI2, GJE1, CERKL, VPS13A, STC1, TTI1, HDAC3, H2AZ2, PABPC5, PIP4K2C, HSF2BP, RGPD6, GPC1, GUSB, PSMB5, MMP12, GSG1, TNFRSF9, KRTCAP3, GNB2, BLTP1, UBE3B, CDH1, MAP3K19, MRM1, CCNF, OR2A7, IFI35, SORL1, GNB5, USP7, ALB, SLC25A1, TEAD4, CDC42EP2, ADAMTSL2, CELA2B, MEIS1, MAPK1IP1L, SLC9A5, STX4, SERINC5, FUBP1, TRAPPC9, PRPF8, STPG3, SEC14L2, DNAAF4, MND1, CNIH2, BBS4, ARHGEF33, UBXN4, RALGAPA1, VAMP8, UTP20, BTLA, ZNF34, EPN1, CBLN3, GPR173, SHH, DCTN5, HOMER2, TSTD1, RGPD4, VWA5A, CARS2, NUCB1, ZNF225, RAB11B, BBS12, SALL4, CLCNKB, TDRD1, PEX11A, TBC1D22B, MMP28, C4BPB, DHRS7B, TRIM44, COL4A5, TCOF1, TVP23C, PGBD5, PNPO, NOL8, NTRK2, ANXA3, FAM234B, CRLF1, ABCB11, KIAA2012, HAGHL, PRXL2B, BRWD3, TNRC6B, CRTC3, CCL21, NRN1, HMGXB4, ZNFX1, ATP5MC2, GLS, TOPBP1, TNFSF9, CRTAP, SYNPO, LGALS3, SLFN14, VSTM1, MINDY1, QPCTL, IL17RE, FCER2, ERGIC3, CILP2, CTSD, ARFGAP2, HSD11B1L, KIFC2, H3C8, CELA2A, RPL9, LDHC, ASPHD2, RGS22, TMEM220, PCDHAC2, NRG2, GUCD1, IFI16, CEP89, TBXA2R, HACD4, H3C7, IL7R, DMBX1, ABO, CYTH4, GPRC5D, ATN1, MYNN, FBXO40, TFE3, ALDH16A1, USH2A, DHRS9, PIK3R1, ZNF41, UBAC2, BCL2L12, NDRG2, IGF2BP3, ARHGAP11B, OR5B2, BANK1, CFAP184, UBE3C, PGP, ANOS1, ABCA1, NTRK1, MSX1, C1orf198, PRDM4, ZMYND10, TMEM43, CCDC50, HSF4, MISP, RCE1, RAD52, EYA4, ANLN, ODC1, MOV10L1, DENND6A, RFPL4A, CFAP161, H3C2, EP400, GAB3, ADAMTSL1, GUK1, C6orf132, ELL, ST3GAL5, PTPN6, ZFAT, DMKN, TMEM87A, PMVK, DYNLT5, SREBF2, MATCAP1, ALG5, CLDN3, GPX4, DCTN2, TBC1D8B, HADHA, COQ5, WFDC3, VAMP5, SPINK4, CANX, ARHGEF2, ATP6V1D, PHAX, NAA40, CENPB, B3GALT5, SSX5, LPCAT1, MUTYH, TRIM46, JARID2, C1orf74, PSORS1C2, ZNF746, PPT1, SUPT16H, NLRP9, PRPH, PARP12, VPS37B, LSM14B, EXT2, GSTM2, MVK, LANCL3, DAW1, ASTN2, ATP8B3, CEP72, GOLIM4, PCSK6, RBM17, OR2L2, KCNH8, MS4A6E, ZNF155, FCHSD2, PICK1, CTSF, SEC61A2, CD6, ITGB7, MAPKAPK2, CKAP4, PRKCE, SERP2, H2AC4, IFT140, PTCH2, LMX1B, ACSS3, N4BP1, CHADL, DIAPH1, ABCD1, HHIPL1, GPR171, SDR42E1, DDX51, SRD5A1, SRRM3, IGFBPL1, STX18, DSCAM, ACKR2, OCEL1, MICAL2, EPX, STK16, H4C15, ERLIN2, UTP4, ZNF79, CDADC1, ETV5, BRI3, GRHPR, CD2BP2, NHSL1, MBNL1, GINS4, MGAT4D, ABCC1, AKAP13, NTM, RASD2, PRRG2, QDPR, HRCT1, SLC22A6, SUMF1, ESCO1, APBA3, RNF39, RIOK1, SERPINB1, C9orf43, HRH1, WDR64, TRAK1, C2CD4C, UPP2, YEATS2, CYP46A1, ABCC3, STAG3, KIF6, TULP4, HMCES, LPIN1, MID1, YIPF2, SLC25A30, KIF11, CYBB, DCUN1D2, ASAP3, GALNT10, OTUD7A, ARHGAP5, IGSF9B, ACER2, ZNF19, CCDC7, HLA-DMA, OR7A17, MESP2, TMEM183A, TNFRSF12A, GLI3, KLHL23, KIF5A, SRCAP, CDPF1, ZNF219, STEAP2, ESPL1, HUNK, SERPINE3, TLNRD1, TRIP13, EPHA2, TNFRSF8, ZFYVE21, TMEM45A, CHAC1, ALOXE3, H1-3, MAN2A1, GAPVD1, SPSB2, GRK3, CCDC9B, KLHL28, FRMPD1, PRPSAP1, STAB2, BIN3, TNFRSF4, POLK, ANKRD33B, MAP3K13, SLC13A3, PTPN20, ZNF419, TRIQK, CATSPERT, MMP24, INIP, ANAPC2, IFITM3, EFEMP2, NPIPB11, FAM133B, ZNF586, GCNT2, RAB39A, ACOXL, PCDHGA2, ZNF587, MAGEA8, UQCRC2, PMM2, WDR20, FAM9A, PHF2, CRIP3, FGF13, UBR5, PROK1, POLH, PCTP, ADORA1, GK, RELN, LRTM2, NFIB, MEAK7, CD74, ITGB4, GZMM, CTSW, EPHB2, SLC67A2, NRG1, SLC25A26, MKNK1, LDLRAD4, H1-1, HMBOX1, CCDC71, GAMT, NBPF20, COQ7, CCDC80, TMC8, XRN1, RDX, GPATCH2L, EZR, NPPA, ERBIN, RHOH, TSPAN5, CHRNA2, UMPS, TBCB, MIGA2, DNAJC22, CASP9, TMC3, CCDC152, OGG1, CD151, SERHL2, ZNF780A, PRKG1, PPFIA3, COL4A6, CYCS, CD274, ZNF16, COX6A1, EPC1, OMA1, NELFCD, CYP1A1, PUS7, ELMOD2, SCGB1C1, G6PC2, MX1, N4BP2L2, IQCH, YWHAG, MTCL2, CNMD, HIP1R, LRRC30, KIF7, BTBD6, VDR, NPEPPS, MED10, CIT, ACAP1, IGF1R, SYT2, EIF5A, KLHDC10, CDH12, FMO5, KAT8, FAM171A1, GINS2, MTX3, TRIM49B, ITGA10, SERPINE2, SIGLEC11, KIF13B, LHFPL3, R3HCC1, CHST9, PDZD2, ORC5, SLC7A8, VAT1L, WDR45, ADD2, FRRS1, ZDHHC11, ELF2, TENT2, NUDT6, TTC38
Column: jciinsight-9-172336-s283.xlsx-Sheet1-Unnamed_1

Paper: PMC11385078 (part 2 of 2)
